Source: Rummagene, which extracts columns of genes from supplementary tables. Genes are given as human symbols even where the study used another organism, and not in the table's order.

Genes (12): KLC4, H3-3A, LMNA, KCNQ2, SLC6A4, SNAP25, TARDBP, CACNB4, SLC2A1, VAMP2, DYRK1A, GABRG2
Column: v1.xml-Table_1-Human_Gene

Paper: PMC10073243
